Paper: PMC5986711
Source: Rummagene, which extracts columns of genes from supplementary tables. Genes are given as human symbols even where the study used another organism, and not in the table's order.

Column: mmc1.docx-0-Antigen
Caption: Online Repository text
Genes (28): CD24, CD4, CD27, CD38, PTPRC, NCAM1, CR2, KIT, CD19, IL3RA, MME, FUT4, IL22, CD14, THY1, CD5, CCR7, CD69, IL7R, IL4, CXCR3, MRC1, CD8A, KLRK1, THBD, CD34, IRF8, B3GAT1

Column: mmc1.docx-3-Name_3
Caption: Online Repository text
Genes (23): GNA11, NUDT6, OTUD5, TSSK1B, SCAMP2, SPATC1, EIF3D, SIRPB1, VDAC1, GDPD5, TMEM116, VRK2, SCLT1, CYBC1, IFI35, GNB3, FN3K, DNAJC11, SNX33, MARCHF2, APMAP, SESTD1, OCEL1

Column: mmc1.docx-7-Shared
Caption: Online Repository text
Genes (36): S1PR1, LTF, MS4A1, CEACAM8, CD19, TIGIT, CD8A, KIR3DL2, GZMB, MUC1, CD244, SLAMF1, S100A9, TLR3, MAPK11, S100A8, CXCR6, FYN, CD24, CAMP, CCR5, LILRB4, CCL3, TAGAP, TGFBI, MALT1, GPR183, CD28, CCL4, TNFRSF10C, CD1D, CD5, FADD, FKBP5, NFATC2, SLC2A1

Column: mmc1.docx-7-Shared_IRF8_bound
Caption: Online Repository text
Genes (15): MS4A1, CCL4, S1PR1, TAGAP, TGFBI, S100A8, CD244, SLC2A1, CXCR6, MALT1, CD1D, LTF, CCR5, GPR183, NFATC2
